Paper: PMC6787193
Gene lists read by software from the paper's tables and supplementary files (Rummagene). Names were converted to human gene symbols, whatever the organism studied; row order is not kept.

Column: 41419_2019_1967_MOESM1_ESM.docx-2-Gene_name
Caption: used for clinical hESC culture and hepatocyte-like cell differentiation are shown in Supporting Table **S1**  Supplemental Information
Genes (23): MGST1 ASGR1 FOXA2 SOX9 UGT1A1 CYP2C9 SERPINA1 MESP2 UGT2B15 MIXL1 GAPDH SLC10A1 AHR CYP3A4 CYP1A1 CYP2A6 SLCO1B3 SOX17 ALB NNMT AFP CYP1A2 CYP2C8
